Paper: PMC6103977 (part 2 of 3)
Source: Rummagene, which extracts columns of genes from supplementary tables. Genes are given as human symbols even where the study used another organism, and not in the table's order.

Column: 12864_2018_4982_MOESM1_ESM.xlsx-Table_S3_DET_S4_vs_S1-Unnamed_1
Genes (653): PRXL2A, YIPF5, RABAC1, CDK13, CEP126, TPP2, CD44, NXPE3, TCAF2, CLEC3B, PIK3R4, ADAMTS15, PRRC2A, UQCRH, MAT2A, AJUBA, SIN3B, USP20, LAMB2, CCN1, MRPL50, C3, AARS2, PEBP4, ZC3H18, WDR81, DHX37, SMIM20, RAB25, SUPT6H, NDUFV3, CAD, SETD2, PRSS48, BNIPL, TNS3, ZNF142, RAI1, LIG1, GTF2I, KANSL3, RGS22, HID1, FCGRT, WTIP, FAM161A, DHX8, CFAP36, DEUP1, MRPL45, BAZ1B, PUS1, MCM3, MTHFD1, XRN1, MEPCE, EMC3, WDR38, KMT2C, ZNF408, PTPRU, SPARCL1, CCDC43, MTHFS, ATG2A, CCND1, ZNF592, KMT2A, OBSL1, KIAA1191, VPS13D, SMG1, CTPS1, RNASEH2A, CARMIL1, B2M, FABP5, EPB41L1, SIX5, BTG3, RIBC2, ZWILCH, GIGYF2, ZNF608, SPARC, MED16, LTF, SNTB1, ISYNA1, PWP2, APIP, VTI1B, FNTA, LRIG1, VCAM1, HSD17B11, ECE1, RPL19, ZNF445, DOCK9, PPP1R13B, MAU2, ARHGEF17, HOMER2, LRRC28, FCGBP, CHERP, MSX1, ZBTB38, GNPAT, SMAD6, CREBBP, CTR9, SAT1, PLXNB2, RCAN2, AGRN, POM121C, EHMT2, COX6B2, SMG6, ZER1, NCAPD2, UBAC2, NPC2, ETV5, PGA5, GTPBP4, UBN1, S100A12, WNK4, RTEL1, TIMP2, SLC44A1, DYNC1H1, PPID, ZSWIM4, COL7A1, ICE1, CCT4, TMEM265, HUWE1, PUM1, KNSTRN, DCTN1, FZD8, HES1, ST6GALNAC2, DENND2B, ZNF217, FBXO31, SACK1H, PRPF8, CSTB, SSH3, EML4, FZR1, MYRF, KDM3B, TCOF1, PLEKHM1, TAOK2, YPEL5, REN, WWC1, PTDSS1, KCNQ4, MMADHC, GAS1, ULK1, HCFC1, SEC11A, KDM2A, PKIB, NT5C3A, LZTS2, CHAC2, CDC42BPB, KDM5B, KLC1, SARAF, BCL9L, ZNF274, SON, CMTM8, CCAR2, ABRACL, ARID1A, CSF1, SLK, SCAF1, POGZ, EIF2S2, PLA2G4D, RFK, TCEA3, FAM174B, MED21, EHMT1, EPS8L1, SCN9A, PHLPP1, ADIPOR1, NDRG3, ZBTB4, ANO8, RAB29, EDC4, F3, SETD1A, USP24, NUP107, TMEM167A, P2RX3, GRP, OXA1L, DISC1, ABCF3, BOD1L1, CNRIP1, TJP1, TARBP1, MLF1, TEX30, KDELR2, AZI2, AP1S2, XAB2, P2RX2, SYT17, CLDN10, IPO9, IGHMBP2, GRK4, ANKS6, KRCC1, VAMP3, NRDE2, JAG1, APOOL, CUL9, RNASE12, SLIT3, CARD10, NUP214, NFKB1, CX3CL1, PIGR, NSG1, SUGP2, UTP20, CTTNBP2, POLRMT, PPIB, PRRC2C, TMEM128, ALS2CL, CBFB, GRWD1, MAP3K14, NFKB2, GIGYF1, MIDEAS, MYRFL, UFC1, SPEN, WDFY3, TNRC18, NUP160, BMS1, LPIN3, TSPAN13, CDC20, FST, SUPT16H, ARHGEF3, STK33, SVIL, DZIP1, AGR2, EFNB1, ENPP5, KIAA1755, EEFSEC, GPM6B, ANKS1A, GAPVD1, ALPK3, BAD, ARFGAP3, KDM5C, LMNB1, WDR33, CCDC71, KGD4, GM2A, KLF15, FAM177A1, CPSF1, XDH, NIPA2, COL15A1, BOC, CYFIP1, CD63, CCNO, SSR2, COPS9, ZNF277, SF3B3, ERP44, APEX2, PTCH1, SYPL1, JADE2, MCF2L2, MAST4, ZMYM3, IL1R1, SMARCA2, FAM216A, SNRNP200, HAUS5, SPRY4, DDX24, WIPI1, NOTCH3, POLG, ANAPC1, FLNA, GTF3C1, POLR1A, ATP23, SAFB, KDR, SUFU, TSPAN17, LIX1, MYBL2, TRIM47, APOBEC4, MYBBP1A, PLEKHH3, ENKUR, HERC2, ZNF865, KDM6B, TSFM, TMEM106C, HSPG2, UTP25, AKAP8L, PGM1, UNK, MYCBP2, EPHA1, SUPT7L, GSTA2, SYNE2, PPRC1, TMT1A, PRELID3B, GORASP1, CHD2, NOP2, TBCD, SMIM7, PITPNC1, CDC42EP1, TJP2, TRANK1, RHBDF2, DDX51, UNC13D, ZNF213, UNC119, TNRC6C, DKC1, ETV4, NONO, CDK7, EIF4G1, DCAF1, NDUFB5, GPX3, ZBTB46, TLN1, DHX38, RRP12, POLR2A, BIRC5, EHD2, POLR3A, CCDC60, JAK3, KIFC3, TTC28, DYNLT3, IFT46, COG1, IRS2, MAN2C1, ARHGEF18, CSDC2, SMIM14, NEURL4, RERE, GATA6, NFRKB, RARRES1, RSRP1, ENC1, VKORC1, FBXO9, IGDCC4, DNAJC13, BRD1, TRRAP, SDF4, ASXL1, DPH1, FRY, ERBB2, DMGDH, KDELR3, NCAPG, MRPL53, RFX1, LARP1, FBN1, CEP95, PLOD3, EZH1, HSPA1A, CARD11, PML, YIPF3, PDGFB, USP19, MBOAT2, PIGZ, PRMT5, ZFC3H1, IRF2BP1, VPS51, ANKRD52, ATOH8, VEGFA, MILR1, RBM19, TLE3, ZC3H4, DDX1, MAP3K5, POP7, SUMO2, TAF1C, AMOTL2, AEBP1, GPR137B, KDELR1, TEP1, HSD17B7, PCIF1, MTMR9, DHX16, MYC, ZNF292, ZNF609, MCM5, PNPLA6, NCKAP5L, RAP1GAP, B3GALNT1, OPLAH, SDHA, DNMT1, FAM81B, ATP5MG, PIH1D2, ABTB1, HDAC7, SEL1L3, CEP83, ERCC2, ZSWIM8, SLC25A5, NKPD1, PIK3C2B, KMT2B, LONRF3, SPATS2, EPHB3, SLC27A1, MVP, MYH9, SOX15, NUP188, SRCAP, VARS1, PMPCB, MYO18A, SOX10, ZC3H7B, MTURN, ACSM3, CTBP2, VPS13B, LAMA5, TPGS2, COA4, MRPL3, NOP56, NOXA1, ACLY, POLR3C, SPATA18, DYRK3, FLYWCH1, DTX4, PITRM1, COL14A1, CRABP1, PLEKHG3, TUSC3, AHDC1, NISCH, GAS6, MADD, CASKIN2, PTGER1, RCN1, ZZEF1, KAT2A, SBNO2, ABL1, MED12, CLASP1, DNAJC21, POC1A, PRR12, UPF1, EXTL3, CCDC8, MAP3K21, FCSK, BMP7, CHD8, ATG12, RUBCN, E2F3, NYNRIN, WWP2, SMARCC2, SNX24, FNTB, MYO1C, NELL2, MGST2, RRS1, HEBP2, PRICKLE1, GGA3, PPP1R15B, RIPK4, CLUH, ERP29, SLC39A14, TARS2, RCC1L, ELMO2, TANC1, TCF7, PTPN23, PI3, NME7, TYRO3, MRPS35, NRG4, CRTAP, IFI6, SIN3A, TANGO6, WDR46, SLC13A5, FOXS1, IGBP1, CHCHD3, NME5, DHX30, MYOM3, STRIP1, PARP10, ETFA, IQCK, JUN, RNF216, FOLR3, VPS53, MGRN1, SEMA4C, ZMIZ2, MUL1, RASAL1, STK16, CGREF1, ITPR3, UHRF1, PLTP, PSMB10, CLTA, CGN, POLE, BICDL1, TBC1D2B, ARHGEF25, CIAO3, ZCCHC18, TIAL1, CAMTA1, NPR1, FGL1, MIDN, MYO1D, UBE2O, CD164, TBX3, CDHR3, SSR4, CCNB1, HECTD4, MDN1, TCF3, LRP1, TNS2, EIF2AK1, CSNK2A2, TSC22D3, SNAPC4, TMED7, PHIP, ADGB, CA2, CORO2B, KANSL1, PLP2, ACACA, MEGF6, CAMSAP3, TGM2, MNT, FPGS, PODN

Column: 12864_2018_4982_MOESM1_ESM.xlsx-Table_S3_DET_S4_vs_S1-Unnamed_2
Genes (75): CTPS1, BOD1L1, MEPCE, TMEM167A, MYO1C, PTDSS1, RTEL1, KMT2A, PPID, GSTA1, CEP95, PRRC2A, ARHGEF11, TNS2, DNMT1, WDR46, MAP3K5, SNRNP200, CEP83, NPC2, PRMT5, RCAN2, NXPE3, KMT2C, NOP56, RUBCN, CDK13, MYBL2, PLA2G10, KDM2A, LZTS2, APOBEC3B, CTTNBP2, XDH, TPP2, LTAP1, EHMT2, CFAP36, TARS2, CEP15, JADE2, SLC27A1, SOX9, ERP44, AP1S1, CFAP141, TF, MYO18A, PTCD1, NSG1, POC1A, TANGO6, TSPAN17, POM121, EMC3, SARAF, ZNF365, SEC11A, SAT1, PTGER1, EIF4G1, APOL1, RAB29, STRIP1, AJUBA, PI3, RNF216, FOXS1, GIGYF2, ARHGEF25, KDM5B, TCAF2, COPS9, SUGP2, NT5C3A

Column: 12864_2018_4982_MOESM1_ESM.xlsx-Table_S3_DET_S4_vs_S1-Unnamed_6
Genes (682): CCNB1, PLEKHM1, ULK1, SPATA18, ST6GALNAC2, HOMER2, GRWD1, ANKS6, HES1, ACACA, ZNF445, STRIP1, ABTB1, ENC1, LARP1, CDK13, ZNF75D, CCND1, MLF1, FBN1, AMOTL2, TSPAN13, SARAF, MAU2, DHX30, MAT2A, POLR2A, TSPAN17, SUPT7L, TPGS2, SMIM20, ABL1, CLASP1, ZBTB38, UQCRH, SVIL, NCAPD2, HERC2, RBM19, SAFB, SRCAP, AHDC1, PLEKHH3, DNAJC21, ACAD10, TBC1D2B, IRF2BP1, ICE1, POLR3C, POGZ, NKPD1, GNPAT, SLC27A1, TMEM128, MVP, AGR2, ZNF609, ERCC2, PITPNC1, SACK1H, ZC3H4, HCFC1, ZNF213, ZCCHC18, VPS13B, ADIPOR1, WDFY3, KDELR1, FCGBP, FOLR3, C11orf58, CLTA, AZI2, CEP83, TJP1, SLK, NUP214, TMED7, MTHFD1, PLP2, GTF2I, FLNA, TEP1, ATOH8, EXTL3, TRANK1, JAG1, HECTD4, ENPP5, CFAP68, ATP23, KDELR2, PIGZ, PTGER1, CDHR3, HAUS5, AGRN, POLE, IGBP1, TUSC3, ZNF274, CSNK2A2, RAI1, ABCF3, AKAP8L, GPX3, STK16, CCDC8, KIAA1755, SCN9A, SPARC, ACSM3, TLE3, DKC1, PPP1R15B, RGS22, CARMIL1, ARHGEF18, DHX37, ZSWIM4, LAMA5, AJUBA, TCOF1, SPATS2, BMS1, IQCK, WDR33, PHLPP1, NOP2, NSG1, KIAA1191, SCAF1, FZD8, BOC, ANKS1A, TAF1C, MCM3, NDUFV3, NRDE2, MSX1, ARHGEF11, NCKAP5L, PRSS48, GSTA2, KLF15, PIGR, MTURN, SNX24, SPRY4, PODN, COG1, UNC13D, CCDC43, MAN2C1, SMARCA2, NDOR1, REN, TANC1, UBAC2, ZC3H18, CYS1, MAP3K5, NYNRIN, IL1R1, SIN3B, MCF2L2, TNS2, PSMB10, EPS8L1, NFRKB, ZSWIM8, LONRF3, LRRC28, SBNO2, PNPLA6, NXPE3, ZNF217, NISCH, HID1, RCAN2, DDX51, MILR1, CAMTA1, KGD4, MYO1C, FAM177A1, LTAP1, FAM81B, TTC28, DHX38, DYNC1H1, EHMT1, CLUH, IPO9, PI3, EZH1, PWP2, POLRMT, EEFSEC, SUPT6H, COPS9, ZNF592, HDAC7, CCN1, RTEL1, CHD8, GAS1, CYFIP1, EPHA1, GRK4, MIDEAS, BAZ1B, RARRES1, CDC42BPB, MCM5, ZNF365, PMPCB, SETD1A, ATG2A, PDGFB, ZNF865, TNS3, HSPG2, DISC1, KAT2A, RNASE12, ANO8, MYCBP2, XAB2, RCC1L, BNIPL, SETD2, ZC3H7B, USP24, GATA6, RERE, OBSL1, C3, CDC42EP1, FAM161A, GIGYF2, NDRG3, IRS2, HSP90AB1, CD44, SON, EMC3, TCF7, FCSK, CSF1, TMT1A, COL15A1, UBE2O, BMP7, DTX4, RAB25, DMGDH, FPGS, FAM174B, PLEKHG3, ALPK3, SMIM7, CGREF1, MED21, CUL9, JADE2, POLR3A, PUM1, UBN1, NUP107, CASKIN2, HUWE1, ITPR3, MUL1, GORASP1, PPRC1, MYO1D, DHX8, NME5, HSD17B7, CGN, CD164, SMARCC2, ZBTB4, HSPA1A, FGL1, MIDN, SOX15, FBXO9, NFKB1, E2F3, PRR12, B3GALNT1, OPLAH, PTPN13, VPS51, HSD17B11, CSDC2, APOBEC4, IGHMBP2, CCNO, YIPF5, LRIG1, S100A12, ACLY, SSR4, MED16, ZBTB46, TBX3, NIPA2, MRPS35, SF3B3, MYH9, IFT46, PIH1D2, PML, PITRM1, KLC1, SLC13A5, MYO18A, CAMSAP3, EHD2, ISYNA1, SMIM14, RCN1, WWC1, VPS53, UHRF1, HECW1, TJP2, SMG1, AARS2, RSRP1, CORO2B, NPC2, SSH3, LZTS2, PRRC2A, ERBB2, POC1A, APBA1, EIF4G1, SLC25A5, ZNF292, EIF2S2, ZWILCH, OXA1L, ERP29, FAM216A, NELL2, PCIF1, LIG1, SOX10, LAMB2, UNC119, CARD10, DENND2B, TSC22D3, DOCK9, SNRNP200, RPL7, NME7, CARD11, MADD, VTI1B, APIP, PRPF8, WDR38, POLG, MRPL45, NOP56, ANKRD52, NT5C3A, SUGP2, PGM1, DDX1, KANSL1, PLOD3, EHMT2, KMT2A, SPEN, SLC39A14, NEURL4, ABRACL, POLR1A, CSTB, CPSF1, KIFC3, JUN, NPR1, DDX24, ECE1, VAMP3, GAPVD1, MYOM3, SUFU, ZNF408, MMADHC, PRICKLE1, PLA2G4D, TGM2, SEMA4C, ZMIZ2, FAM151A, ANKRD26, TRIM47, UPF1, APEX2, TLN1, SUPT16H, SMG6, VKORC1, SYT17, YPEL5, CDC20, MNT, FNTB, DZIP1, ZNF142, EPHB3, ASXL1, YIPF3, LIX1, MYC, P2RX2, CCDC71, ETFA, APOOL, MDN1, PPID, PRXL2A, BICDL1, KDELR3, DYRK3, WDR81, PLTP, SEL1L3, PTCH1, HEBP2, BCL9L, GTPBP4, CAD, PIK3R4, CD63, KRCC1, LRP1, MYRFL, NONO, RRP12, NOXA1, CRABP1, VEGFA, PTPRU, TCEA3, ZZEF1, TPP2, POM121C, SIX5, CREBBP, TNRC6C, LTF, RUBCN, USP19, PGA5, MGST2, COX6B2, MAP3K21, KDM2A, WWP2, B2M, RHBDF2, SLIT3, TCF3, ARHGEF3, TMEM265, COA4, CEP95, ETV4, FCGRT, CHERP, MEGF6, CFAP36, PRRC2C, TEX30, VARS1, IFI6, SET, TANGO6, EIF2AK1, DNAJC13, KDM5C, PLA2G10, EIF2S3, RAP1GAP, TIAL1, UTP25, RPL19, TMEM167A, RFX1, PIK3C2B, JAK3, CBFB, STK33, TBCD, CLDN10, EFNB1, EML4, PARP10, PKIB, ATG12, KNSTRN, MTMR9, XDH, AP1S2, WTIP, ARID1A, USP20, RASAL1, F3, DHX16, CFAP418, CEP126, ADAMTSL1, MTHFS, DCAF1, SPARCL1, AEBP1, MYBL2, NOTCH3, PLXNB2, GM2A, SMAD6, NUP188, CX3CL1, DYNLT3, FST, BRD1, XRN1, TARBP1, P2RX3, ERP44, PEBP4, ADAMTS15, RIPK4, MYRF, UNK, GIGYF1, CRTAP, CA2, SYNE2, FBXO31, EDC4, CTTNBP2, TCAF2, CNRIP1, MRPL53, MYO5C, APOBEC3H, CIAO3, WNK4, VCAM1, MRPL3, RABAC1, FABP5, PTPN23, GTF3C1, CLEC3B, GPM6B, PPP1R13B, KIF20B, CFAP141, WDR46, KANSL3, SDF4, DEUP1, SUMO2, KDM6B, ARHGEF25, ETV5, EPB41L1, KMT2C, MEPCE, PUS1, UTP20, NCAPG, TSFM, WIPI1, BTG3, ARFGAP3, DCTN1, NUP160, NFKB2, MGRN1, NDUFB5, KDM3B, SAT1, PTCD1, SSR2, ADGB, SEC11A, TYRO3, PRELID3B, PHIP, CHD2, MRPL50, ZNF277, MAST4, FRY, BIRC5, NRG4, TARS2, SIN3A, RIBC2, ENKUR, LYZ, ANAPC1, DNMT1, SNTB1, SYPL1, LMNB1, PTDSS1, DPH1, FZR1, COL14A1, RRS1, IGDCC4, KDM5B, ZFC3H1, CTPS1, GRP, ZMYM3, VPS13D, AP3S1, ELMO2, ALS2CL, GPR137B, UFC1, ZER1, PPIB, TRRAP, COL7A1, KCNQ4, FNTA, LPIN3, CEP15, CHCHD3, RNASEH2A, MED12, KDR, SLC44A1, TIMP2, CHAC2, KMT2B, FLYWCH1, FOXS1, CTBP2, CMTM8, SDHA, CCDC60, MYBBP1A, GAS6, ATP5MG, TNRC18, GGA3, SNAPC4, CCAR2, CDK7, BOD1L1, PRMT5, RNF216, TMEM106C, POP7, CCT4, CTR9, TAOK2, RAB29, ZNF608, BAD, ARHGEF17, MBOAT2, MAP3K14, RFK

Column: 12864_2018_4982_MOESM1_ESM.xlsx-Table_S4_All_DET_FDR_0_001-Unnamed_1
Genes (775): DEUP1, SETD2, TBX3, HOMER2, DDX1, ZBTB38, GRP, TMEM265, DCAF1, URB1, ACACA, PPM1F, SLK, PRXL2A, TIMP3, RHBDF2, RABAC1, DMGDH, SEC11A, CPSF1, MLF1, IGFBP6, OBSL1, PWP2, ETV4, SSH3, MRPL3, ANKRD28, EDC4, SIX5, XAB2, CCDC171, PPIB, ARHGEF18, NDUFB5, GTPBP4, CA2, TNRC18, COL14A1, GTF3C1, TANC1, SUPT6H, LONRF3, FAM177A1, ULK1, MYC, KAT2A, COPS9, RFX1, CEP95, CSNK2A2, MGRN1, IGHMBP2, ARHGEF25, COL7A1, EFNB1, POC1A, BMP7, CD63, PLEKHH3, ARHGEF3, PRRC2C, YPEL5, PNPLA6, MTURN, ERCC2, UNK, ZSWIM4, LARP1, VAMP3, CDK13, SDF4, SCAF1, PLTP, CRTAP, ZC3H18, MCF2L2, ATG12, B2M, MAP1S, TNS2, HAUS5, PKIB, ENPP5, POM121C, KDELR3, RIPOR2, MRPS35, RCAN2, TNS3, ZZEF1, SARDH, SLC25A10, KIFC3, IQCH, NONO, CFAP36, CARMIL1, PITRM1, CUL9, HECTD3, CTTNBP2, ABRACL, IFI6, SMKR1, GPR153, NOP56, FBN1, SLC4A7, DCTN1, P2RX2, MILR1, ATRNL1, UQCRFS1, SEL1L3, KDM3B, CTBP2, TSPAN17, RAI1, RNASE12, FCSK, GPX3, ENC1, ZFC3H1, CHERP, SIN3A, MCM3, SERINC2, XDH, MYBL2, UAP1L1, KALRN, ZNF646, AARS2, GPAM, DKC1, PDGFB, CA11, RNASEH2A, PIK3R4, NFKB2, CX3CL1, FPGS, NCAPG, MBOAT2, AKAP8L, MYOM3, FAM216A, NDUFA12, TTC28, SDHA, YIPF3, PGM1, PHF2, CDO1, RIC3, E2F3, DBI, PRMT5, TJP2, ABCF3, ZNF608, NXPE3, LIX1, KLC1, POLE, LRP1, DNAJC21, ABL1, PLEKHM1, SLC25A3, SPATS2, MYRF, DYRK3, KDELR2, SLC60A1, MAU2, TMED7, MRPL45, APIP, PRPF8, XRN1, DZIP1, PLXNB2, CFAP52, ST6GALNAC2, MEGF6, TNRC6C, RBM19, SMIM7, VPS53, RAB29, CAMSAP3, RCC1L, PLA2G4D, MVP, TMEM106C, SRCAP, PITPNC1, NDUFV3, NPR1, UNC119, NTAN1, SMG1, CHCHD3, EPS8L1, USP19, ABTB1, SCN9A, ALDH1A3, TIMP2, SYT17, PRSS48, RTEL1, TEP1, SVIL, PPP2R2C, ZNF865, KIAA1191, ETV5, MAN2C1, ZMYM3, A4GALT, PAN2, HMG20B, MAP3K14, WDR33, CCDC8, LRCOL1, DHX37, WDR46, GM2A, CSF1, MTHFS, ATG2A, ZBTB4, PPA1, MIDEAS, SNTB1, EVL, EHMT2, TJP1, DYNLT2B, CIAO3, RBM26, DENND2B, IRS2, SAFB, NEURL1B, ZNF408, KDELR1, BICDL1, BTG3, MAP3K15, ETFA, NUP160, MATN4, TCF3, TCOF1, RRP12, LAMA5, PSMB10, MTMR3, FLNA, RARRES1, HSD17B7, KMT2C, MMADHC, GNPAT, SEC61B, CTPS1, APEX2, DHX16, JUN, EIF2AK1, WDR38, PIK3C2B, CDHR3, KGD4, RAP1GAP, NDRG3, ISYNA1, SPRY4, CCNO, CEP83, HES1, ECE1, PML, COG1, VARS1, UHRF1, CDC20, KANSL3, IQCK, RUBCN, EHMT1, RHBDL2, BAZ1B, NUP107, ARPC3, AZI2, CLTA, HDAC7, EML4, S100A12, VPS13B, CCT4, ELMO2, MYBBP1A, MRPL50, ZMIZ2, MYCBP2, PI3, TPGS2, TPD52L1, TSC22D3, JAK3, TIAL1, ANAPC1, USP24, ZNF592, CHAC2, MED12, WWP2, SLC39A14, JMJD1C, IFT46, DNAJC13, GORASP1, PRRC2A, EPHB3, PRICKLE1, SCD, DLL1, B3GALNT1, SMARCA2, NDUFS5, BOD1L1, RBM25, BOC, DDX24, SAP18, PRR12, DHX30, TRIM47, SNX24, VEGFA, OXA1L, WIPI1, EMC3, CCDC71, WWC1, TMED3, GAPVD1, RBM5, VPS13D, TMEM167A, EPB41L1, NFRKB, TMEM128, LAMB2, SPARCL1, NKPD1, FCGBP, POLRMT, TLN1, NRG4, UQCRB, MYH9, MTHFD1, UQCRH, WDFY3, UNC13D, BMS1, MADD, UFC1, EPHA1, LTF, BCL9L, MDN1, CDC42BPB, KMT2B, SEMA4C, ZWILCH, TAOK2, ZER1, LPIN3, NME5, TLE3, CD164, POLR2D, ARID4A, PMPCB, DYNC1H1, NUP188, RIPOR1, OPLAH, CCDC43, ADAMTS15, CLUH, MRPL53, PIGR, DDX51, KANSL1, HCFC1, IHH, ICE1, SIN3B, ANKS1A, PLEKHG3, TPP2, PRRG1, ZNF274, KIAA1755, BIRC5, LRIG1, CDK7, SMIM20, ZBTB46, UBAC2, NCAPD2, ACLY, SMARCC2, CGN, LDHA, HUWE1, TMT1A, FZD10, EIF2S2, TNFRSF18, PIH1D2, SOX10, PAIP2B, STK16, SDHAF4, RIPK4, UBN1, TBCD, KDM6B, POLR3A, MNT, EPHB4, CBFB, HEBP2, REXO1, TUSC3, SYNE2, CCN1, YIPF5, ADGB, BAD, CCT3, ARID5B, CORO2B, GRK4, MUL1, ZSWIM8, CNRIP1, CLASP1, CSDC2, NFKB1, SLC31A2, HSPG2, ANKRD52, NPL, IGDCC4, CCDC74B, ASCC3, AGR2, SPEN, HSD17B11, PUM1, OSBPL3, ATP5MG, ERAL1, U2SURP, FABP5, FBXO9, FLYWCH1, POLG, LZTS2, EEFSEC, GJB5, SNRNP200, RAB25, VPS51, EXTL3, NSG1, PHLPP1, CCDC60, CGREF1, ANO8, PPP1R15B, CSTB, PPP1R13B, LMNB1, KMT2A, KNSTRN, MED16, ZC3H7B, GTF2I, FGL1, HSPA1A, FAM162A, GPR137B, SLC13A5, IGFBP3, TSFM, RGS22, GIGYF2, COL15A1, PTCH1, SAT1, ERN2, FOXS1, TPCN2, PARP10, NOXA1, UTP25, SUPT7L, SSR4, CYFIP1, BNIPL, SYPL1, REN, EIF4G1, ATP7A, CTR9, SWSAP1, ADIPOR1, STRIP1, PEBP4, UBE2O, EZH1, SARAF, PHIP, HINT1, TCEA3, DNAAF5, CMTM8, TGM2, PCIF1, KDM5B, POLR3C, ZNF142, MLH1, SMG6, ZCCHC18, IPO9, RERE, MEPCE, COA4, NEURL4, SMIM14, BAG1, FAM81B, IL1R1, PGA5, LAMTOR1, TSPAN13, PTGER1, RASAL1, TEX30, CCNB1, MCM5, GRWD1, DTX4, ERBB2, ARHGEF17, F3, WNK4, UPF1, IRF2BP1, ERP29, COX6B2, TANGO6, RNF216, MTMR9, NRDE2, FCGRT, ZC3H4, AJUBA, FRAS1, DISC1, SACK1H, CCAR2, CKB, TBC1D2B, POGZ, MIDN, PTPN13, CHD2, NOP2, CAMTA1, GGA3, JAG1, MYL5, NOTCH3, ANKS6, PDE6D, GAS1, MYO1D, ZNF609, SPRY2, THOC7, CREBBP, NCKAP5L, AMOTL2, ASXL1, WDR81, FZR1, VCAM1, TAF1C, KDR, FBXO31, SOX15, HERC2, RIBC2, ZNF217, SPARC, FKBP11, ITPR3, TRANK1, AKR1B1, NME7, NELL2, PBRM1, PIGZ, POLR2A, ALS2CL, GIGYF1, HECTD4, CHD8, ZNF213, MAP3K21, ZNF277, CARD11, FAM161A, SLC27A1, ATOH8, PLOD3, PDS5A, AGRN, SUFU, SBNO2, PLP2, STK33, GPM6B, AHDC1, SNAPC4, ACSM3, PRELID3B, NIPA2, FRY, KRCC1, DHX8, RSRP1, RRS1, KDM5C, ITSN2, CARD10, MGST2, ZNF445, EHD2, FNTA, IGBP1, CRABP1, NPC2, SLC25A5, LRRC28, SMAD6, PPID, PTPRU, MAP3K5, MEA1, ATP23, BRD1, WTIP, SSR2, KLF15, FNTB, DHRS4, SLC44A1, BCL6, TYRO3, ZNF292, VTI1B, MAST4, TRRAP, PROSER2, ARFGAP3, GSTA2, NYNRIN, GATA6, LGALS4, P2RX3, FOLR3, PUS1, GART, CAPN7, GAS6, RALB, SF3B3, COX17, MYO1C, MYSM1, CAD, MYRFL, CFAP70, KDM2A, CD44, PTPN23, HID1, MSX1, APOOL, TCAF2, S100A14, FST, DOCK9, MAT2A, CLDN10, POLR1A, NISCH, CASKIN2, ENKUR, PODN, AEBP1, SPATA18, CEP126, SDF2L1, RCN1, SUMO2, RFK, SUPT16H, CCND1, ARID1A, DYNLT3, DPH1, UTP20, MED21, ERP44, TARS2, DNMT1, SUGP2, ALDH3B1, PTDSS1, AP1S2, KCNQ4, APOBEC4, JADE2, SMCHD1, LIG1, PPRC1, CLEC3B, RPL19, CLEC4E, SETD1A, VKORC1, TCF7, SON, ARHGDIB, ALPK3, FAM174B, CDC42EP1, TARBP1, SLIT3, DHX38, MYO18A, C3, PEG10, POP7, USP20, FZD8, NUP214, NT5C3A

Column: 12864_2018_4982_MOESM1_ESM.xlsx-Table_S4_All_DET_FDR_0_001-Unnamed_2
Genes (96): LZTS2, PTCD1, TARS2, TNS2, C18orf21, TSPAN17, SCD, ARHGEF25, KDM5B, KMT2C, AJUBA, TCAF2, MEPCE, SOX9, NT5C3A, SNRNP200, EMC3, TMEM167A, SERINC2, LTAP1, SARAF, CDK13, CEP95, EIF4G1, FOXS1, MEA1, SLC27A1, CSDE1, RBM5, ERP44, STRIP1, APOL1, CFAP141, ZNF365, RAB29, TPP2, FKBP11, TANGO6, COPS9, GSTA1, CEP15, WDR46, SAT1, RUBCN, MYO1C, APOBEC3B, MYBL2, CTTNBP2, DNMT1, POM121, U2SURP, PRRC2A, CEP83, SEC11A, NOP56, CFAP36, CKB, RCAN2, MAP3K5, GIGYF2, POC1A, AP1S1, CFAP70, PPID, JADE2, DNAAF5, NDUFA12, PAN2, PLA2G10, IGFBP3, SLC60A1, HOXB8, SUGP2, RIPOR2, KMT2A, CTPS1, ARHGEF11, NPC2, PBRM1, PI3, UQCRFS1, MYO18A, NSG1, KDM2A, PTDSS1, ARID4A, NXPE3, RNF216, XDH, EHMT2, CFAP52, PRMT5, BOD1L1, PTGER1, TF, RTEL1

Column: 12864_2018_4982_MOESM1_ESM.xlsx-Table_S4_All_DET_FDR_0_001-Unnamed_6
Genes (778): ZNF213, APOBEC3H, KIAA1755, PHIP, LRRC28, HSPG2, PRICKLE1, PBRM1, BIRC5, COL7A1, KIFC3, SPATS2, DMGDH, BICDL1, CRTAP, PRSS48, KDM6B, PLTP, SMIM20, LGALS4, CBFB, GPR153, FBXO31, YIPF5, POLR2A, KDELR1, NUP160, DCAF1, MED21, F3, UAP1L1, MRPL53, MLH1, NUP214, EEFSEC, GSTA2, IGFBP6, WWP2, DTX4, DNAJC21, CLTA, AJUBA, SNTB1, PSMB10, EMC3, FRAS1, TIMP2, SLC39A14, ISYNA1, KGD4, CARD10, RBM26, SAT1, ARID1A, AARS2, CHD8, BOC, WASHC2A, KMT2B, PTPRU, TLE3, ETFA, WTIP, ZNF217, IGBP1, TMED7, MTHFD1, TGIF2-RAB5IF, XDH, ARHGEF3, GGA3, POLE, GORASP1, CPSF1, S100A14, HID1, WIPI1, E2F3, IGHMBP2, KALRN, KNSTRN, PGA5, MED16, EHD2, AEBP1, MCM3, PLEKHM1, SUFU, POLR3C, PRPF8, UTP25, GTPBP4, ALPK3, RCC1L, ADIPOR1, REN, EIF2S3, MRPL45, DZIP1, NPC2, NYNRIN, ARFGAP3, ABRACL, CORO2B, NTAN1, CDK7, DBI, RHBDF2, SIX5, CGREF1, KDM3B, POLRMT, LAMA2, CFAP418, PODN, ZNF608, SSR4, ERAL1, COL14A1, CARMIL1, SUGP2, UQCRFS1, NRDE2, DDX24, ABTB1, ANO8, LMNB1, MUL1, EIF4G1, GNPAT, EXTL3, OSBPL3, CRABP1, CCN1, MRPL50, SLC4A7, SMG1, PTPN13, TMEM128, HECW1, IFI6, CAPN7, FAM174B, CA11, SYPL1, KANSL1, NCAPD2, BCL6, HSD17B7, NSG1, OXA1L, FGL1, POM121C, MLF1, CX3CL1, KDM5C, EPHA1, POGZ, JMJD1C, MVP, BCL9L, RRS1, KMT2C, ERN2, WDR81, UBE2O, FOXS1, ANKS1A, ABL1, TYRO3, FAM161A, DOCK9, MCF2L2, RRP12, GART, GPAM, GAPVD1, SOX15, SMCHD1, PRMT5, FCGBP, TNFRSF18, GRP, HSD17B11, MYO1D, CARD11, NCKAP5L, ENC1, FAM151A, CA2, KANSL3, DYNLT3, TSC22D3, CCDC71, ETV4, ICE1, BMP7, UNC119, FCSK, VKORC1, CHCHD3, KLC1, PRRG1, MGRN1, UHRF1, P2RX2, DKC1, ZBTB46, KDM5B, MYCBP2, XRN1, PLA2G10, RSRP1, TCF7, CCT3, CD63, HECTD3, ACACA, MEPCE, TNS3, USP20, MEGF6, HINT1, SMIM7, MTHFS, ZNF75D, MILR1, ERCC2, ELMO2, CAD, TMT1A, NPL, ADGB, CFAP68, SDF4, MRPS35, UQCRH, CLUH, CEP15, WNK4, VTI1B, WDFY3, MAP3K21, RIPK4, DEUP1, TPCN2, PPP2R2C, FNTB, VPS13D, EFNB1, FRY, SETD2, NIPA2, HMG20B, TAF1C, SUPT6H, SMIM14, NUP107, MEA1, MYO18A, RAB25, ZZEF1, WDR33, CAMTA1, KCNQ4, ATP23, TIAL1, SPRY2, EHMT1, ATRNL1, CCAR2, RAP1GAP, SMAD6, PKIB, PTGER1, MAN2C1, KDM2A, PIH1D2, SNX24, CEP95, PRRC2A, MYSM1, TMED3, PLA2G4D, HERC2, FAM81B, P2RX3, ARHGEF11, EIF2S2, PUS1, ATG12, SAP18, HDAC7, ALS2CL, PRXL2A, ZNF609, ZBTB38, GM2A, VPS53, PIGR, IRS2, ZWILCH, BACC1, NUP188, NKPD1, HECTD4, RNF216, VEGFA, GPX3, TANGO6, MIDN, PNPLA6, NFKB1, PML, CLEC3B, TBC1D2B, NONO, SLC60A1, GJB5, ADAMTSL1, EVL, LARP1, GAS1, IGFBP3, TNRC6C, SEMA4C, ACLY, ZMYM3, LTF, NXPE3, MRPL3, NOP2, VCAM1, KDELR3, BTG3, AGRN, ANKRD52, ATP7A, DENND2B, NME7, TPP2, ABCF3, GTF2I, YIPF3, PPIB, SARAF, GTF3C1, TPD52L1, MAU2, MGST2, RALB, NFRKB, SRCAP, JAG1, IQCK, SCN9A, SCD, PPRC1, NFKB2, TTC28, CUL9, PDE6D, TANC1, DHX16, LIX1, GRK4, MYO1C, ARHGDIB, FOLR1, DNAJC13, TJP1, ANKRD28, SEL1L3, ITSN2, SYT17, ANAPC1, FAM216A, PLEKHH3, CCDC60, CDC42BPB, SMG6, POLR2D, VPS13B, SLC31A2, RCAN2, TARS2, C3, CD164, HSPA1A, STRIP1, AP1S2, SF3B3, UQCRB, RUBCN, CMTM8, DDX1, MNT, SPARC, ARHGEF25, CSDC2, BRD1, RIPOR2, UBN1, NPR1, PLP2, KRCC1, ATP5MG, CCDC8, TJP2, TCOF1, ITPR3, CHERP, AGR2, FZR1, CYFIP1, FABP5, RBM25, PPID, RTEL1, TNRC18, SYNE2, ASXL1, SEC11A, SLC27A1, CLDN10, PDGFB, CLASP1, CCT4, POLR1A, HAUS5, LPIN3, CDHR3, SMARCA2, CGN, FST, CEP126, DDX51, WWC1, ZNF592, TGM2, MYOM3, SPEN, A4GALT, TSPAN13, RFK, RASAL1, CHD2, GAS6, KDR, PLOD3, DHX8, HUWE1, KAT2A, SLIT3, LIG1, SNAPC4, CCNO, PIK3C2B, SLC25A5, RABAC1, ARHGEF17, PEBP4, CCDC43, SIN3B, UFC1, EPHB4, OPLAH, MTMR3, SSH3, BOD1L1, ZNF292, TNS2, RNASEH2A, CAMSAP3, MYRFL, MYBBP1A, ATG2A, B3GALNT1, CCDC74B, HOMER2, SSR2, CHAC2, ADAMTS15, CREBBP, BMS1, SMARCC2, RAB29, ETV5, SCAF1, SIN3A, ULK1, SLC44A1, TCAF2, FZD10, CDC42EP1, UTP20, UBAC2, MYBL2, LAMTOR1, ARID5B, CFAP36, SEC61B, TEP1, NUCLEOLIN, CDC20, POLG, SPARCL1, IRF2BP1, TRANK1, NME5, MTURN, SNRNP200, URB1, CSTB, ZBTB4, STK33, HLA-E, PCIF1, WDR46, COX17, NDUFA12, MAP1S, SON, TCF3, EDC4, USP24, PROSER2, MADD, PRR12, FBN1, VAMP3, SDF2L1, IHH, LRIG1, EIF2AK1, ZSWIM8, POLR3A, ECE1, STK16, IQCH, PTCH1, DNAAF5, CTBP2, KIF20B, RBM19, MYH9, SDHA, SLC13A5, SVIL, FAM177A1, SUPT7L, KLF15, CTPS1, PAIP2B, CASKIN2, KDELR2, BAG1, ALDH3B1, UNK, MMADHC, ARPC3, NEURL4, RAI1, NELL2, PI3, TRRAP, PDS5A, BNIPL, ASCC3, DHX30, TEX52, FZD8, APIP, TSFM, U2SURP, LRP1, PARP10, VARS1, JUN, YPEL5, AZI2, CIAO3, JADE2, RGS22, MIDEAS, MAP3K15, SAFB, LONRF3, DYNLT2B, ENKUR, ZFC3H1, THOC7, CCND1, TBX3, ACSM3, EPS8L1, MAT2A, APEX2, DCTN1, ZNF445, SDHAF4, FBXO9, DLL1, APOBEC4, NEURL1B, CTTNBP2, GATA6, CEP83, GRWD1, PRELID3B, COL15A1, ZC3H4, PPA1, AMOTL2, LYZ, SARDH, MYRF, TSPAN17, CKB, DHX38, LAMB2, ERP29, SLC25A3, AHDC1, HES1, TIMP3, LAMA5, MCM5, ZNF274, SERINC2, MED12, AKAP8L, FPGS, EZH1, PTDSS1, NDRG3, IPO9, EPHB3, MYC, CNRIP1, REXO1, CD44, PWP2, NDUFB5, MAP3K14, PHLPP1, ANKS6, TRIM47, NDUFV3, POC1A, SWSAP1, CCDC171, JAK3, TMEM167A, GPR137B, FNTA, CSNK2A2, TEX30, TMEM106C, IGDCC4, LDHA, RHBDL2, RBM5, KMT2A, SOX10, PITRM1, VPS51, POP7, LZTS2, USP19, DPH1, CLEC4E, DNMT1, PPP1R13B, NOTCH3, IFT46, TCEA3, EML4, ST6GALNAC2, B2M, ZNF365, PPP1R15B, ZMIZ2, SPRY4, ERBB2, MDN1, CTR9, NOXA1, ERP44, MBOAT2, SACK1H, KIAA1191, ZSWIM4, TBCD, ZC3H7B, COG1, DHX37, SUPT16H, GPM6B, C11orf58, IL1R1, RCN1, XAB2, ARID4A, MAP3K5, CFH, ZNF408, TUSC3, EPB41L1, NCAPG, PPM1F, NISCH, S100A12, SPATA18, PMPCB, GIGYF2, FKBP11, ALDH1A3, AKR1B1, CCNB1, LTAP1, PLXNB2, HCFC1, DHRS4, SBNO2, PGM1, FAM162A, COPS9, CFAP52, TLN1, NDUFS5, DYRK3, COX6B2, RERE, NT5C3A, ATOH8, CDO1, SLK, BAZ1B, PHF2, PTPN23, ENPP5, PIK3R4, UPF1, CFAP141, TARBP1, PIGZ, FLNA, ZNF142, PUM1, RIBC2, ZC3H18, CSF1, RARRES1, ZER1, WDR38, APOOL, SETD1A, TPGS2, PAN2, PRRC2C, C18orf21, HEBP2, MATN4, ZNF277, TAOK2, RFX1, NOP56, OBSL1, UNC13D, RIC3, MAST4, PLEKHG3, FCGRT, CDK13, GIGYF1, EHMT2, BAD

Column: 12864_2018_4982_MOESM1_ESM.xlsx-Table_S4_All_DET_FDR_0_001-Unnamed_8
Genes (815): EPS8L1, MAT2A, CORO2B, EPHB4, ALPK3, WASHC2A, MRPL3, ZMIZ2, SIN3B, SEC61B, YPEL5, ZNF865, EDC4, UNC13D, PEG10, AGRN, CTBP2, GPR137B, BAD, CHD8, FAM174B, TMED7, SAFB, DYNC1H1, FRAS1, CAMSAP3, DHX37, GPM6B, TNFRSF18, ENPP5, PDGFB, S100A12, SON, TBCD, AZI2, CEP83, MLF1, FAM81B, LIG1, UQCRH, TRANK1, SOX15, SAT1, ASCC3, TLN1, FAM161A, GGA3, CSDC2, TARBP1, OXA1L, CFAP36, CEP15, KANSL1, POLR3A, ZNF213, JADE2, TNS3, SUPT16H, NXPE3, RABAC1, PRPF8, SMIM20, SMCHD1, NDUFB5, VCAM1, LRP1, ENC1, TYRO3, ZZEF1, PSMB10, KDELR1, PRRG1, EVL, CHERP, SBNO2, NOP2, PITPNC1, GTF3C1, TGM2, POGZ, BAZ1B, NISCH, SUGP2, POLR2A, KANSL3, LTF, RGS22, FCGBP, TPGS2, FOXS1, STRIP1, PITRM1, RAI1, LAMA5, CBFB, ZFC3H1, CCDC43, LZTS2, KDM3B, DHX38, MYO1D, TSFM, VEGFA, CPSF1, DHRS4, XRN1, SPATS2, CLUH, BACC1, ZNF274, FAM162A, DYRK3, STK33, P2RX3, PKIB, CIAO3, ERAL1, CEP126, MVP, TLE3, PGA5, PWP2, CCDC8, MTURN, GIGYF2, WDR81, KALRN, EIF2S3, MYRFL, MED16, WIPI1, POC1A, APOBEC4, PTPN13, BOD1L1, ULK1, VTI1B, VAMP3, SPATA18, SPARC, HINT1, PTDSS1, NDUFV3, RIBC2, MAP3K15, ERN2, CCDC71, ZMYM3, CRTAP, HSPA1A, CCN1, SDF2L1, ARHGEF3, JUN, PRXL2A, KDR, UAP1L1, IFT46, NDUFS5, ATG12, IGFBP6, UTP25, TSC22D3, RALB, HOMER2, MTHFS, TJP1, ARFGAP3, ZNF217, DDX1, CAPN7, AMOTL2, TBX3, CFAP141, MUL1, TCEA3, HID1, SLC44A1, CA2, PODN, RBM25, TJP2, ZNF609, FPGS, KIAA1755, EIF2AK1, HSP90AB1, KIFC3, CDHR3, DOCK9, EPHA1, PRMT5, PIK3R4, HSPG2, ELMO2, SRCAP, FKBP11, ZNF292, TSPAN13, EPHB3, MSX1, UQCRFS1, CASKIN2, EHD2, RRP12, KDM2A, FBXO9, RIPOR2, BMP7, RBM5, SMKR1, NCAPD2, PMPCB, RRS1, HOXB8, LDHA, PTPN23, PRRC2C, PRICKLE1, TGIF2-RAB5IF, ZNF277, MYRF, MAP3K21, PPIB, EIF4G1, IPO9, RIC3, PGM1, FZR1, SMARCC2, MAN2C1, HSD17B7, UNK, SNAPC4, SMAD6, MYC, PRSS48, WNK4, NUP107, VPS13B, PHIP, SDHA, ANKRD28, RAB29, WTIP, DHX8, CFAP52, APEX2, LAMB2, ZNF408, ANKS6, TMT1A, RAB25, NUP214, APOOL, KLF15, FBN1, TANGO6, POLR3C, CCNB1, NOXA1, KAT2A, S100A14, REXO1, CLDN10, NTAN1, ACACA, LARP1, MYO5C, PLA2G4D, SEL1L3, P2RX2, BAG1, ZBTB38, GPX3, LIX1, TIAL1, CX3CL1, TMEM265, MCM3, NSG1, VKORC1, CRABP1, NIPA2, ISYNA1, MILR1, NPC2, RFK, JMJD1C, CDC20, PIK3C2B, SNTB1, SUFU, IQCK, SDF4, ANKS1A, PPP1R15B, MATN4, USP20, SLC25A3, FRY, RBM26, IHH, KIF20B, TMEM106C, SNRPG, RPL19, FNTB, GRWD1, MNT, IGBP1, SUMO2, AHDC1, FBXO31, CLEC3B, KDM6B, ADIPOR1, HSD17B11, ZNF592, YIPF3, UHRF1, NFKB2, GART, CAMTA1, SCD, MAU2, DHX16, RCN1, MAP3K14, TIMP2, BRD1, TPCN2, WDR46, LONRF3, SNX24, CHD2, ANAPC1, SERINC2, PLEKHH3, STK16, SLC13A5, NME5, IQCH, FGL1, ZC3H18, C18orf21, ADAMTS15, RAP1GAP, SLK, SMIM14, EHMT2, PI3, MAP3K5, SEMA4C, MAP1S, ADAMTSL1, ATRNL1, ZC3H7B, CD44, UPF1, CCAR2, NOP56, THOC7, ATP23, PARP10, TBC1D2B, C3, AEBP1, MYL5, ZBTB46, ABCF3, SMIM7, ZSWIM4, SAA1, PIGZ, VPS13D, SLC4A7, ERP29, SMARCA2, DTX4, ATOH8, DCAF1, SOX10, PLEKHM1, POM121C, EEFSEC, TCF3, NPR1, SPARCL1, CMTM8, CGN, TANC1, LPIN3, PUS1, POLE, WDR38, SNRNP200, GRP, USP19, DNAAF5, IL1R1, A4GALT, RFX1, JAK3, NYNRIN, PRRC2A, ATP7A, TCF7, GATA6, RHBDF2, NFKB1, COL7A1, KMT2A, VPS53, MEA1, APIP, FZD8, PRR12, RPL7, BTG3, MYCBP2, PPID, MYBBP1A, ICE1, RARRES1, SF3B3, FZD3, MTMR9, TPD52L1, CDC42BPB, CARMIL1, PNPLA6, MED21, MMADHC, LRCOL1, BMS1, AKR1B1, DYNLT3, PPP2R2C, SIN3A, COX6B2, TMEM167A, EMC3, ECE1, KMT2C, PTCD1, GM2A, SETD1A, GAS1, SEC11A, TMEM128, ARHGEF18, HECTD4, NOTCH3, ARID4A, B3GALNT1, TRIM47, PLTP, PBRM1, SSR4, MCF2L2, LMNB1, SMG1, UNC119, ASXL1, CYS1, ZNF75D, MYO18A, ATG2A, CTPS1, TNS2, TMED3, SCAF1, B2M, CKB, PAIP2B, ZNF445, ITPR3, GORASP1, HDAC7, SARDH, TEX30, FST, NUCLEOLIN, BCL6, NUP188, ZWILCH, WDFY3, EIF2S2, RBM19, CCT3, MYO1C, ERBB2, NEURL1B, EPB41L1, ARID1A, HERC2, ANKRD52, LTAP1, POLG, SPEN, MCM5, FNTA, CD63, PIH1D2, POLRMT, MEGF6, LRIG1, AJUBA, KRCC1, RUBCN, FLNA, CCND1, U2SURP, SET, CDC42EP1, NEURL4, IRS2, XDH, UFC1, TAF1C, SETD2, ANO8, TEP1, ST6GALNAC2, BOC, ETV5, SLC31A2, TARS2, SMG6, SLC25A10, ADGB, JAG1, GTPBP4, TUSC3, SWSAP1, CDK13, SARAF, IGFBP3, MTHFD1, ACLY, ABL1, FCGRT, APBA1, ERP44, LAMA2, SLC25A5, GTF2I, ABRACL, MRPL53, CFAP418, MDN1, CFAP68, CCDC74B, PDE6D, CA11, RERE, CTR9, CARD10, TTC28, ENKUR, MYBL2, PPA1, CFH, NRDE2, BICDL1, MIDEAS, PTCH1, TRRAP, SLC60A1, PUM1, GIGYF1, E2F3, FOLR3, RCAN2, SLC27A1, MGST2, COX17, BIRC5, TIMP3, MRPL45, NDUFA12, KIAA1191, COA4, COPS9, ZER1, FAM151A, SDHAF4, MADD, DNAJC21, ZC3H4, AARS2, VARS1, DNAJC13, EXTL3, MED12, KNSTRN, MLH1, POLR1A, CUL9, YIPF5, SLIT3, ACSM3, WWC1, CGREF1, RSRP1, CSF1, SUPT7L, SPRY4, CEP95, KGD4, CNRIP1, XAB2, MIDN, PTGER1, ETV4, SIX5, PPRC1, ARHGDIB, WDR33, ZNF608, KDM5C, BCL9L, SUPT6H, NT5C3A, ALS2CL, HMG20B, EHMT1, DYNLT2B, POLR2D, SACK1H, DNMT1, TNRC6C, ITSN2, F3, SCN9A, NDRG3, PLOD3, TPP2, PML, OBSL1, SYT17, AP3S1, NPL, UBN1, MBOAT2, CLASP1, GAS6, NCAPG, RIPOR1, RNF216, ZNF365, MYSM1, RASAL1, CLEC4E, TNRC18, ABTB1, PROSER2, CTTNBP2, BNIPL, GPR153, RNASE12, DEUP1, RTEL1, MYOM3, ARHGEF11, PCIF1, ATP5MG, KDM5B, DISC1, CARD11, FAM177A1, NCKAP5L, HAUS5, TCAF2, CD164, FAM216A, CCDC60, C11orf58, PLXNB2, WWP2, CCNO, UQCRB, OSBPL3, TAOK2, ALDH1A3, PPM1F, PIGR, RIPK4, TSPAN17, URB1, RCC1L, ACAD10, DBI, ZBTB4, PHLPP1, SYPL1, UBE2O, MTMR3, FCSK, MAST4, COL15A1, APOBEC3H, GJB5, DDX51, CYFIP1, DLL1, ALDH3B1, REN, UTP20, LYZ, PHF2, DPH1, CFAP70, EZH1, NELL2, CHAC2, SLC39A14, MRPL50, SVIL, PAN2, NRG4, KMT2B, NONO, PEBP4, VPS51, DDX24, NKPD1, NUP160, CSNK2A2, KDELR2, SPRY2, GPAM, MRPS35, MYH9, USP24, DKC1, NME7, IFI6, TCOF1, CDO1, PLEKHG3, POP7, CAD, SSR2, AKAP8L, CREBBP, ARHGEF17, SSH3, GNPAT, HLA-E, PTPRU, HES1, NFRKB, RNASEH2A, LRRC28, OPLAH, PLA2G10, GSTA2, HUWE1, COG1, LGALS4, ZCCHC18, AGR2, KDELR3, EFNB1, ARPC3, CDK7, DCTN1, CCT4, PPP1R13B, KLC1, SAP18, ZNF646, IRF2BP1, SYNE2, COL14A1, LAMTOR1, IGHMBP2, MEPCE, PLP2, RHBDL2, MGRN1, ETFA, UBAC2, DZIP1, KCNQ4, FABP5, HECTD3, PDS5A, DENND2B, ZSWIM8, CHCHD3, GAPVD1, DHX30, CLTA, GRK4, CSTB, ZNF142, ANKRD26, NDOR1, ARID5B, FLYWCH1, CCDC171, ERCC2, AP1S2, HEBP2, HCFC1, PRELID3B, HECW1, EML4, IGDCC4, DMGDH, ARHGEF25, FZD10
